Paper: PMC6169825
Source: Rummagene, which extracts columns of genes from supplementary tables. Genes are given as human symbols even where the study used another organism, and not in the table's order.

Column: supp_mcs.a002956_Supplemental_Table_1.docx-0-Caris_Molecular_Intelligence_Profile_n_637_biomarkers
Caption: Supplemental Material
Genes (594): BCL2L2, NSD1, SRC, SEPTIN5, RELA, RAD51B, HOOK3, LIFR, CAMTA1, VTI1A, ROS1, ERG, HNF1A, OMD, ETV1, GATA1, GATA3, RUNX1T1, TAL2, CIC, KTN1, KEAP1, BMPR1A, NKX2-1, IRF4, STK11, FOXO3, MEN1, EWSR1, SFPQ, FGF3, ABI1, DDX6, SMAD2, MGMT, RICTOR, TCF12, NTRK2, ATR, BCL3, OLIG2, HIP1, TOP1, PRDM16, CACNA1D, FUS, EPHA3, NBN, RAP1GDS1, APC, AKT1, IL2, TAL1, XPC, KAT6B, JAZF1, MAP2K4, PPARG, FANCC, SOX10, FGF6, AURKA, H3C2, STAG2, SOX2, EP300, SRSF2, BCL7A, PSIP1, EPHA5, COL1A1, WRN, NFE2L2, MYCN, MSH2, KNL1, ADGRA2, TPM4, STAT3, HOXA11, ETV4, CCND3, SMARCB1, RAC1, PLAG1, ARID2, GOPC, IGF1R, DICER1, MALT1, ALK, LCP1, CREB3L2, PDGFRB, BCL2L11, NFIB, NPM1, XPO1, CREB3L1, IL21R, KIT, MAST2, CREB1, POT1, GNA11, PML, MLLT3, ELK4, TOP2A, FANCD2, TNFAIP3, CD79B, NF2, STAT4, TPR, RB1, BCL11A, TCF7L2, FLT1, MED12, MAST1, CCND1, P2RY8, CDKN1B, MLLT6, NUMA1, CBLC, WWTR1, FGFR3, CEBPA, CLTCL1, MECOM, FGF4, AURKB, CDKN2A, GSK3B, CARS1, TENT5C, NUMBL, KDM6A, CEP43, CBFA2T3, RHOH, CTNNB1, EPHB1, TFPT, HOXA13, FGFR1, LHFPL6, NCOA1, MET, RRM1, VHL, IL6ST, BARD1, SH3GL1, CHN1, PRF1, TLX3, MITF, NUP214, SF3B1, JUN, NFKBIA, EBF1, RSPO3, MLLT10, BRD3, PER1, CRTC3, MTOR, FGFR4, RBM15, U2AF1, HEY1, ECT2L, MLF1, ARHGEF12, BCL11B, ZRSR2, NTRK3, BAP1, CNOT3, GAS7, NIN, CBFB, KIAA1549, EPS15, SMO, FANCL, FGR, GATA2, WIF1, SS18L1, RNF43, FOXO4, CRKL, ERCC2, LMO2, GNAS, DOT1L, HGF, KCNJ5, CDK8, PAFAH1B2, TCEA1, TET1, NDRG1, HOXC13, TFE3, CD79A, PHF6, FGFR2, HOXC11, CNBP, ITK, ELN, PHOX2B, PMS2, PIM1, SDHAF2, TRIM27, PDK1, THADA, LMO1, ERCC5, ARFRP1, FHIT, ALDH2, USP6, TSHR, SH2B3, SET, EXT1, GNA13, ARHGAP26, PTCH1, CDKN2B, PAX7, EZH2, RAD50, NUTM2B, EGFR, REL, CREBBP, NCOA4, NT5C2, AKT3, RALGDS, RABEP1, BCL2, ERCC3, AFF4, CARD11, THRAP3, AFF3, FEV, COX6C, SNX29, KDSR, VEGFB, CYP2D6, GPHN, MLLT1, SDHB, NRAS, RPL5, BCL9, FSTL3, PDGFRA, MSN, TRRAP, CHEK1, FOXO1, ZNF331, CDK12, PRKAR1A, WDCP, ARNT, ACSL3, NOTCH1, PRDM1, DNMT3A, SOCS1, CRTC1, BLM, WAS, HMGA2, ZBTB16, SEPTIN6, YWHAE, CALR, PRRX1, MRE11, HOXA9, DDR2, CSF3R, HLF, DDB2, GRIN2A, RPL10, MN1, FUBP1, ABL1, TNFRSF17, CLP1, ATP1A1, FGF19, AFF1, FANCE, MUSK, BRAF, CDK4, RET, NUP98, SLC45A3, HSP90AB1, CDH1, KLHL6, FANCA, PBX1, SDHD, SETD2, PDE4DIP, ERC1, ACKR3, RPL22, ACSL6, KIF5B, CBLB, MAFB, MLLT11, SBDS, WT1, TCL1A, IL7R, IRS2, KRAS, SPECC1, MSH6, DDX5, JAK2, TTL, FLT3, ATRX, TCF3, NUTM1, TFG, LYL1, BIRC3, XPA, PAX3, FGF23, RPTOR, LPP, TRIM26, EXT2, POLE, MAP3K1, RSPO2, TPM3, PRKCA, INHBA, GPC3, MLH1, NUP93, AFDN, PAX5, LGR5, TLE3, NR4A3, FLT4, VEGFA, ETV6, PPP2R1A, INSR, PAK3, SPOP, MEF2B, BCORL1, SEPTIN9, STAT5B, PBRM1, NTRK1, DDX10, UBR5, MUTYH, HOXD11, FLI1, TFEB, KLF4, FAS, CTCF, ESR1, FOXA1, HSP90AA1, ELL, CNTRL, RAF1, MSI2, LCK, HMGA1, SUFU, CRLF2, TSC2, TLX1, RMI2, PAX8, NSD2, BCOR, CBL, MPL, ATP2B3, SSX1, CTLA4, FH, TMPRSS2, ERCC1, CD274, CCN6, IKZF1, EMSY, ZNF217, EML4, MDM4, TP53, MAX, TERT, NOTCH2, ZMYM2, PMS1, TUBB3, KLK2, FANCG, MNX1, ABL2, EZR, RANBP17, SRSF3, ELF4, RNF213, RUNX1, CDK6, BRCA1, ZNF703, IDH1, ATIC, CHCHD7, RECQL4, HNRNPA2B1, PALB2, LASP1, MUC1, FOXL2, RARA, AXIN1, BTK, CD74, CDH11, MRTFA, POU5F1, SS18, H4C9, NCOA2, BUB1B, CCND2, POU2AF1, H3-3A, TRIM33, TET2, CCDC6, NSD3, ARID1A, PCSK7, PATZ1, MAF, HRAS, BCL6, STIL, SRGAP3, CANT1, PDGFB, NACA, PTEN, SMARCE1, NONO, ATM, COPB1, TGFBR2, IDH2, H3-3B, PICALM, PRKCB, NRG1, PIK3R2, BRIP1, LRIG3, CASP8, MAML2, AKT2, NF1, CHEK2, PTPN11, PIERCE2, CCNB1IP1, PIK3R1, FBXW7, PIK3CA, HERPUD1, MDM2, BCL10, NCKIPSD, DEK, KDM5A, MYD88, ZNF384, TRIP11, JAK3, SMARCA4, DNM2, CSF1R, FOXP1, MYH9, TAF15, KDM5C, FGF14, MYB, MYC, ZNF521, ASPSCR1, AR, CDC73, TFRC, ETV5, LRP1B, AKAP9, PRCC, RAD51, BTG1, GMPS, MCL1, FIP1L1, MYH11, ARAF, CIITA, MTCP1, CHIC2, PCM1, NFKB2, FBXO11, RAD21, FLCN, TNFRSF14, SETBP1, BRD4, FGF10, TRAF7, FCRL4, MSMB, TSC1, SPEN, EIF4A2, PTPRC, SLC34A2, JAK1, ATF1, CDKN2C, DAXX, FNBP1, BRCA2, CYLD, FANCF, ASXL1, IKBKE, AXL, PRKDC, BCR, PKN1, SMAD4, ERCC4, SYK, PIK3CG, HOXD13, GNAQ, CDX2, SDHC, SUZ12, CLTC, SDC4, RPN1, TBL1XR1, GOLGA5, CCNE1, CTNNA1

Column: supp_mcs.a002956_Supplemental_Table_1.docx-0-Texas_Childrens_Hospital_Pediatric_Solid_Tumor_Mutation_Panel_n_124
Caption: Supplemental Material
Genes (124): ROS1, MITF, CIC, DDX3X, PDGFRA, EZH2, TCF3, NF1, IRF2, JAK1, NOTCH1, EP300, NRAS, ATM, SMARCA4, HNF1A, SMARCB1, JAK2, KRAS, PDGFRB, TSC2, MEN1, PTEN, PTCH1, WT1, ID3, FBXW7, APC, GNAS, HRAS, KCNJ5, FOXL2, MYOD1, GNAQ, PRKAR1A, LMO1, AXIN1, EGFR, RET, STAT3, ACVR1, MYC, BRAF, MYD88, CDK6, RB1, FGFR3, SIX1, PIK3CA, STAT5B, MAP2K1, KMT2B, ALK, MTOR, ZMYM3, PTPN11, STK11, MAP2K4, ARID1B, FGFR2, STAG2, BRCA1, TNFRSF14, AMER1, CDK4, SIX2, KDM6A, NFE2L2, KIT, DROSHA, MAP2K2, JAK3, TRRAP, TSC1, KDR, ATRX, CTNNB1, ERBB2, AXIN2, H3C2, TP53, H3-3A, DICER1, MYCN, BRCA2, ARID1A, IL6ST, AKT1, BAP1, MED12, SMO, ARID2, EED, MAPK1, H3-3B, DAXX, PBRM1, GNA11, VHL, MDM4, BCOR, MAPK3, IDH2, KMT2D, MET, MDM2, TERT, PIK3R1, CDK12, RPS6KA3, SUZ12, KMT2C, CCND3, FGFR4, CCND1, FGFR1, DGCR8, NF2, FUBP1, IDH1, KEAP1, SETD2, CDKN2A, SUFU
